Paper: PMC4939923
Source: Rummagene, which extracts columns of genes from supplementary tables. Genes are given as human symbols even where the study used another organism, and not in the table's order.

Column: kepi-11-07-1178418-s001.docx-0-Supplementary_Table_1_Primers_used_for_pyrosequencing_1; kepi-11-07-1178418-s001.docx-1-Unnamed_1; kepi-11-07-1178418.nxml--Gene
Caption: KEPI_A_1178418_s02.docx
Genes (5): ABCG1, PHOSPHO1, SOCS3, SREBF1, TXNIP
